Paper: PMC6370792 (part 2 of 3)
Gene lists read by software from the paper's tables and supplementary files (Rummagene). Names were converted to human gene symbols, whatever the organism studied; row order is not kept.

Column: 41398_2019_402_MOESM7_ESM.xlsx-d_PA-Table_S9d_Top_gene-based_associations_p_0_05_detected_with_PA
Caption: Supplementary Results: most significant gene-based associations
Genes (865): A2M, ABCA7, ABCB9, ABCC3, ABR, ACKR2, ACOX1, ACOX3, ACSF2, ACTA1, ACTRT3, ACVR2B, ADAM32, ADAMTS16, ADCYAP1R1, ADD2, ADORA1, ADRA1B, AGMAT, AIG1, AKAP10, AKR1E2, ALDOC, ALKBH2, ALOXE3, AMPD2, ANAPC15, ANKRD12, ANKRD40, AP3M1, APOL2, APPBP2, AQP10, ARAP2, ARHGAP17, ARHGAP20, ARHGEF19, ARL2BP, ARL6IP1, ARL6IP4, ARMC2, ARSI, ASB4, ASCC1, ASIC4, ATF3, ATG10, ATOSB, ATP2B1, ATP6V0E2, ATP6V1B2, ATP8B2, ATP9B, B4GALT5, BAG1, BAZ2B, BBS1, BCAS4, BCCIP, BHLHA9, BMP1, BOD1, BPHL, C1QL4, C1S, C1orf185, C2CD4B, C2orf76, C5orf15, C5orf63, C6orf118, C6orf89, C7orf25, CA8, CABLES1, CABLES2, CACNB1, CADPS2, CALD1, CALM3, CALML6, CAMSAP2, CAP2, CAPS, CASP14, CASP9, CAVIN1, CBX3, CBX4, CCDC12, CCDC141, CCDC149, CCDC172, CCDC178, CCDC34, CCDC88C, CCL16, CCNE1, CCNYL1, CCP110, CCR8, CCR9, CD200, CD44, CD46, CD48, CD5, CD8B, CDC42BPA, CDC42BPB, CDH10, CDH13, CDH16, CDH7, CDK6, CDKN1B, CDKN2C, CDX2, CELA2B, CELF3, CEP350, CFAP141, CFAP97, CHAMP1, CHCT1, CHFR, CHGB, CHMP5, CHRNA9, CHST11, CIC, CLDN14, CLEC18B, CLEC19A, CLEC4D, CNFN, CNPPD1, CNTN1, CNTN3, COBL, COL4A2, COL4A3, COMMD8, COMP, COPS8, COQ6, COX4I2, CPB1, CPB2, CPM, CPSF6, CPT1A, CR1L, CRAT, CRIP2, CRTC1, CRYGN, CSRP1, CTSC, CUZD1, CXCL13, CXCL2, CXCL3, CYLD, CYP4A11, DAAM1, DACT1, DBH, DCAF5, DCAF8, DCP2, DDN, DDO, DDX27, DDX6, DECR2, DEFB108B, DENND11, DHH, DHX32, DHX34, DIPK1B, DLD, DLG1, DLL1, DLX2, DLX5, DMAC1, DMRT1, DMRT3, DMRTA2, DNAAF3, DNAH2, DNAJC16, DNAJC22, DPH6, DPP8, DRC1, DRC9, DSCAML1, DST, DUXA, DYRK1A, E2F5, EEF2, EIF4E, ELP6, EME2, EMG1, EMILIN3, ENDOD1, ENOPH1, EPHA2, EPHX1, EPOP, ERFE, ERGIC2, ERICH2, ESF1, ESYT3, ETNK2, EXOC6B, EXOG, EYA1, F2R, FABP7, FAF1, FAM161B, FAM171A1, FAM186B, FAM217A, FAM219A, FAM91A1, FAR2, FBXL12, FBXO4, FBXO43, FBXO6, FCRL6, FJX1, FKBP7, FLT3, FMNL3, FOLH1, FOXA1, FOXG1, FRG2B, FRMD4B, FTH1, FUT5, FUT9, FYRD1, GABRA5, GABRG2, GAK, GALNT4, GAPVD1, GCFC2, GEN1, GFER, GGA3, GGTLC1, GJA5, GLB1L3, GLIPR2, GLRX3, GLUL, GLYATL1, GNAI3, GNB1, GNB4, GNG8, GNRHR, GOLGA3, GOLT1A, GORAB, GPAT4, GPR12, GPR150, GPR19, GPR25, GPR45, GPR61, GPR68, GPR78, GPT2, GRAMD4, GRB10, GRHL1, GRIK2, GSDME, GTF2F2, GYPA, GYS2, HACD3, HCAR3, HDAC7, HDDC2, HEATR5A, HERC5, HERC6, HERPUD1, HES7, HIC1, HIGD1A, HM13, HMBOX1, HMCN2, HMMR, HMSD, HNF4A, HNF4G, HNMT, HNRNPA2B1, HNRNPDL, HSPA12A, HSPA5, HSPA8, HUS1, ICE1, ID1, IFNA10, IFNA13, IFNA14, IFNA16, IFNA17, IFNA2, IFNA4, IFNA5, IFNA6, IFNA7, IFT88, IGFALS, IGFBP7, IKZF2, IKZF4, IL18BP, IL22RA2, ILKAP, INAVA, INIP, INTS14, INTS6, IQCF6, IQCH, IRX1, ISCA1, ISLR, ISM1, JADE2, JAZF1, JPH1, JUNB, KCNE4, KCNF1, KCNG1, KCNH1, KCNH2, KCNH3, KCNK2, KCTD4, KDM2B, KDM4B, KIF5B, KIF9, KISS1, KIT, KLF3, KLHL18, KLHL35, KLHL9, KLK10, KLK11, KLK9, KMT2D, KPNA3, KRT81, KRT86, KSR2, LAMB1, LAMTOR1, LBR, LCE1B, LGR4, LHX2, LIF, LIMCH1, LINGO4, LIPM, LMBR1L, LPCAT3, LRCH1, LRRC3, LRRC31, LRRC34, LRRC69, LRRCC1, LRRIQ1, LRRIQ4, LRRK1, LRRTM1, LRTOMT, LSM7, LST1, LTAP1, LTB, LTB4R, LTB4R2, MACF1, MACO1, MAD2L2, MAGI3, MALT1, MAMDC2, MANEA, MAP2K5, MAP3K4, MAPK8IP3, MAPKAP1, MATN1, MCRS1, MCTP2, ME1, MEAK7, MECOM, MEGF8, MFF, MFN1, MGAM2, MICA, MISO1, MKRN3, MMP21, MND1, MNT, MOG, MOGAT1, MORC3, MORF4L1, MR1, MRGPRF, MRPL19, MRPL32, MRPL38, MRPL42, MRPL57, MRPS33, MRPS34, MRPS7, MS4A13, MS4A15, MS4A6E, MTA1, MTCH1, MTNR1A, MTTP, MTUS2, MXD3, MXRA7, MYBPC1, MYL7, MYNN, N4BP3, NAALADL2, NAT9, NBEAL2, NBPF4, NCBP3, NCR1, NCR3, NDUFA11, NDUFAF1, NDUFV2, NECAP2, NEK4, NEK7, NFE2L3, NFX1, NGFR, NHERF1, NHP2, NKX1-2, NKX2-2, NKX6-1, NLGN1, NLRP1, NLRP4, NME3, NME4, NME8, NOL9, NOP10, NOXO1, NPAS3, NPNT, NPTX1, NR2C2AP, NRP2, NSD1, NT5DC2, NTNG1, NUBP2, NUBPL, NUDCD2, NUMA1, NUP133, NUP35, NUP93, NUSAP1, NUTM1, OAF, OAT, ODC1, OGFOD2, OLAH, ONECUT2, OPTN, OR51B6, OR51I2, OR5H1, OR6K3, ORC6, OSBPL6, OSM, OTP, OXCT1, P3H4, PAFAH1B3, PALD1, PANX3, PCBP1, PCSK9, PDE7B, PDIA5, PEA15, PEDS1, PEDS1-UBE2V1, PEX19, PEX6, PGCKA1, PGK2, PHACTR1, PHB2, PHF21B, PHLDA3, PHYHIP, PI15, PI16, PID1, PIF1, PIGY, PIK3R5, PIK3R6, PITPNM3, PKD1L1, PLAG1, PLCL2, PLEKHA3, PLEKHG4B, PLEKHG5, PLEKHM3, PLEKHO2, PLPPR3, PLSCR2, PNMA2, PNMA8B, POC1B, POC1B-GALNT4, POLR2K, POLR3D, POLR3F, POU2F3, PPP1R17, PRDX2, PRELID1, PRKAA1, PRKAG1, PRP4K, PRPF40B, PRPH, PRR15, PRR19, PRR23C, PRSS1, PRSS48, PRUNE2, PSD3, PSG2, PSG3, PSG8, PSMA2, PSMA5, PSMD7, PSME3IP1, PTBP1, PTGER4, PTGIR, PTP4A2, PTPA, PTPN13, PTPN23, PTPN5, PTPN6, PWWP2B, PYURF, PZP, QPCTL, R3HDML, RAB11FIP3, RAB22A, RAB24, RAB32, RAB5B, RABEPK, RAD51AP2, RANBP3, RAPGEF3, RASA3, RASGRF2, RBBP6, RBBP8NL, RBFOX1, RBKS, RBM20, RBM38, RBM46, RC3H2, RD3, RECK, RELL1, RFESD, RFPL4B, RFT1, RFX7, RFXANK, RGL1, RGPD4, RGS21, RHCE, RHD, RHEBL1, RHOBTB2, RIIAD1, RIMOC1, RMND5B, RNASE12, RNASEH2A, RNF121, RNF151, RNF19A, RNF213, ROPN1L, RPAP3, RPH3AL, RPS15A, RPS20, RPS21, RPS26, RPS3, RPTOR, RSPRY1, RSRP1, RTBDN, RTF1, RTN1, RWDD4, RXRA, S1PR5, SACK1H, SAMTOR, SASH1, SATB1, SCAF4, SCARF2, SCLY, SCT, SEC23B, SEL1L, SEL1L2, SEMA6A, SEMA6D, SERPINB8, SERPINE3, SERTAD2, SESN1, SETD2, SFMBT1, SFRP5, SH2D4B, SH3GL2, SHISAL2B, SLAMF8, SLC12A3, SLC12A6, SLC1A7, SLC22A10, SLC22A25, SLC23A3, SLC24A1, SLC25A3, SLC38A7, SLC39A11, SLC46A2, SLC47A1, SLC67A1, SLC9A2, SMAD2, SMARCA5, SMC5, SMC6, SMG1, SMG6, SMYD2, SNAP91, SNRPD2, SNX10, SNX13, SNX18, SNX27, SNX29, SNX7, SOD1, SORL1, SORT1, SOX11, SOX2, SOX21, SP140L, SPAG1, SPATS1, SPCS1, SPG11, SPINK4, SPINK7, SPMAP2, SPMIP6, SPMIP7, SPSB3, SRP9, SRSF8, ST14, ST6GALNAC1, STRA6, STX6, SUMO3, SUN3, SUOX, SURF6, SYNPO2, SYT1, SYT5, TAAR2, TAF4, TAS1R1, TBC1D23, TBC1D9, TBL3, TBX20, TCL1B, TCOF1, TCP11L2, TEX55, TFB2M, TGM5, TGM7, THOC1, TIGIT, TIPARP, TM4SF20, TMC5, TMEFF2, TMEM130, TMEM145, TMEM150C, TMEM168, TMEM207, TMEM37, TMEM50A, TMEM65, TNF, TNFAIP8, TNFRSF10B, TNKS, TNNI3, TP53, TRAF6, TRB, TREM1, TRIB3, TRIM13, TRIM47, TRIM64C, TRIM65, TRMT9B, TROAP, TRPV1, TRRAP, TSPAN19, TTC14, TTC33, TTC6, TUBB2A, TUT7, UBA6, UBAP2L, UBE2G2, UBE2N, UBE2U, UBE2V1, UBL5, UCN, UNG, UPF2, UPK1B, UPK3A, URAD, URM1, UROS, USH2A, USP24, USP30, USP32, UST, VCL, VDAC1, VMAC, VNN1, VPREB1, VPS37C, VPS53, VWC2, WBP2, WDHD1, WFDC12, WRAP53, WSCD2, WWC1, XKR9, YBX3, YME1L1, YPEL5, YWHAG, YY1, ZAR1L, ZBTB10, ZBTB38, ZDHHC20, ZDHHC24, ZFP28, ZFP57, ZNF320, ZNF37A, ZNF410, ZNF454, ZNF470, ZNF471, ZNF561, ZNF562, ZNF644, ZNF71, ZNF846, ZNF862, ZNFX1, ZPBP, ZWINT

Column: 41398_2019_402_MOESM7_ESM.xlsx-e_DigSpan-Table_S9e_Top_gene-based_associations_p_0_05_detected_with_DigSpan
Caption: Supplementary Results: most significant gene-based associations
Genes (1031): A4GALT, AARD, AASS, ABCA4, ABCB5, ABCC12, ABHD3, ABRACL, ACAN, ACBD6, ACBD7, ACE, ACER1, ACOT11, ACSM2B, ACTC1, ACYP1, ADA2, ADAM18, ADAMTS19, ADCYAP1, ADGRF3, ADH7, ADIPOR1, ADIRF, ADK, ADRA1B, AFG2A, AFM, AFTPH, AGBL2, AGMO, AGO2, AGRP, AHI1, AIMP2, AKAP1, ALG9, AMOTL1, ANAPC13, ANAPC2, ANKH, ANKMY2, ANKRD13B, ANKRD30B, ANKRD45, ANKRD46, ANKRD6, ANP32E, ANXA7, ANXA9, AP2A2, AP4E1, APIP, APOL3, APOLD1, APPL1, ARAP2, ARC, ARHGAP33, ARHGEF10, ARID1B, ARID5A, ARIH2, ARMC1, ARMH3, ARRB2, ARSB, ASAH2, ASB14, ATAD3C, ATF3, ATG14, ATP5IF1, ATP6V0D1, ATP6V0E2, ATP8A1, ATPAF2, BAP1, BBIP1, BBS7, BCCIP, BICRAL, BMAL2, BOC, BOD1, BOD1L1, BORCS8, BRD4, BTF3L4, BUB1B, C18orf54, C1QL4, C1orf162, C1orf53, C20orf141, C4orf17, C5AR1, C6orf132, C9orf57, CAAP1, CABLES1, CACNA1D, CACNA2D1, CADM2, CALCA, CALCB, CALML6, CAMTA1, CAPN13, CARD8, CATSPER3, CAV3, CC2D1B, CCDC12, CCDC172, CCDC34, CCDC60, CCDC71, CCNA2, CCNG1, CCP110, CD163, CD7, CD70, CDC42EP1, CDH4, CDHR2, CDHR4, CDK14, CDK2AP1, CDKN1B, CENPL, CEP20, CEP63, CERS3, CFAP141, CFAP68, CFAP70, CFAP74, CFD, CGB7, CHAF1A, CHAMP1, CHD3, CHDH, CHMP1A, CHMP4A, CHRDL2, CHRNA2, CILP2, CIMIP5, CIMIP7, CLCA1, CLCA4, CLN5, CLPP, CMYA5, CNPY3, CNTNAP4, COA4, COA7, COMMD10, COMTD1, CORO6, CORT, COX18, COX6B1, CPA1, CPLANE1, CPM, CPVL, CPXM2, CREB3L4, CREBZF, CRTC2, CRYAB, CRYGB, CSF1R, CSNK1A1L, CST8, CTDP1, CTNNA2, CTSB, CUEDC1, CUX2, CWC22, CYB561D2, CYB5D1, CYB5R1, CYP27A1, CYP2C8, CYP4F11, DAAM1, DARS2, DDIAS, DDX56, DECR2, DEFB108B, DENND10, DENND4B, DHRS13, DHRS4, DHRS4L2, DHX32, DIPK1C, DIRAS3, DLX1, DLX2, DMRTA2, DNAH1, DNAH12, DNAJC1, DNAJC19, DNAJC22, DNAJC8, DNAJC9, DNALI1, DNASE1L3, DNASE2B, DNMT3A, DOCK10, DOCK4, DPEP1, DPY19L3, DRC3, DRG2, DSPP, DUOX1, DUSP18, DUSP5, DUSP7, ECD, EDRF1, EEF1D, EFCAB12, EHBP1L1, EIF2AK1, EIF2B2, EIF3A, EIF4G2, ELAVL3, ELK3, ELP6, EMILIN3, EN1, ENO1, EPB41L5, EPHA3, EPHA6, EPHX3, EPM2A, EPSTI1, ERBIN, ERCC1, ERCC3, ERVFRD-1, ESCO1, ESF1, ESRP1, ETS1, ETV7, EXOC6B, EXOSC9, FABP4, FABP7, FABP9, FAF2, FAM149B1, FAM151A, FAM163A, FAM180B, FAM186B, FAM216B, FAM234A, FAM78A, FAT2, FBXL3, FBXO16, FBXO28, FBXO30, FBXO32, FBXO33, FBXO38, FBXO9, FBXW2, FBXW5, FCN2, FDFT1, FDXACB1, FGF2, FGF23, FHL5, FLI1, FLOT2, FLT3, FMNL3, FMO3, FNBP4, FNTB, FOLR3, FOSB, FPR3, FRY, FRZB, FSCN3, FXR1, FXYD4, FZD3, GADD45A, GALNT15, GALR1, GAPVD1, GAREM2, GARIN4, GATA4, GATA5, GATAD2B, GBF1, GBP4, GEMIN2, GFRA2, GFUS, GGA1, GGT1, GHRL, GHSR, GID4, GLTPD2, GMIP, GMPPB, GNAI2, GNAI3, GNB1, GNB3, GNL2, GNMT, GP1BB, GPD1L, GPR151, GPR160, GPR162, GPR25, GPRC5A, GPRIN1, GREB1L, GRIK2, GRIN1, GRM7, GSPT1, GSTCD, GYPC, H1-8, HACL2, HADHA, HADHB, HAND2, HAPLN4, HAX1, HDGF, HECA, HERPUD1, HMGXB3, HMMR, HMX3, HNRNPF, HNRNPM, HOXC12, HOXC13, HPS6, HSD11B1, HSD11B2, HSD17B3, HSPA5, HTR6, HYAL1, HYAL3, IFIT3, IFRD1, IFRD2, IFT122, IFT25, IGFBP4, IGFLR1, IGSF6, IHO1, IL17RB, IL22RA2, IL36G, IL4R, IL6, IMPG2, INAVA, INKA1, INSR, INTS12, IP6K1, IRF2BP1, IRF8, ITGB2, ITIH5, ITPR1, IZUMO1R, JTB, KBTBD8, KCNA7, KCNC2, KCNG4, KCNH3, KCNIP2, KCNJ16, KCNK1, KCNK7, KCTD15, KCTD16, KCTD19, KCTD20, KDM4A, KDM6B, KHDC1L, KIAA0586, KIAA0930, KIAA1328, KIF14, KIF21B, KIF6, KIF9, KIR3DL3, KIT, KLC3, KLF16, KLF6, KLHDC8B, KLHL12, KLHL18, KLHL20, KLHL24, KLK4, KLK6, KLK7, KLK8, KLK9, KMT2B, KRT23, KRT39, KRT40, KRT81, KRT86, KY, L1TD1, LARS1, LIF, LIFR, LIMK2, LIN37, LIPG, LOC400499, LPAR2, LPIN3, LRRC19, LRRC26, LRRC36, LRRC42, LRRC75B, LRRN2, LSMEM1, LSMEM2, LTAP1, LUM, LY86, LYRM2, LZTFL1, MAFF, MAN1C1, MANBAL, MAP3K11, MAP3K2, MARCO, MATK, MBD4, MC2R, MC3R, MC5R, MCOLN1, MCRS1, MCTP2, MDP1, MED10, MED13, MED16, MEP1B, METTL9, MIA2, MICAL2, MINDY1, MIP, MIXL1, MLC1, MLH3, MLLT10, MMP21, MMRN2, MOCOS, MOK, MON1B, MORC2, MPHOSPH9, MROH6, MROH8, MRPL33, MRPS16, MRPS18C, MS4A1, MS4A10, MS4A12, MS4A14, MS4A5, MS4A7, MSANTD2, MSS51, MTCH2, MTPAP, MTRFR, MTTP, MTX2, MUC6, MYL2, MYO1E, MYO5A, MYOG, MYOZ1, MYPOP, NAA38, NAAA, NADK, NAPRT, NBEAL2, NCAN, NCCRP1, NDUFAF5, NDUFS3, NDUFS4, NDUFS5, NDUFV2, NDUFV3, NEDD8, NEDD8-MDP1, NEIL2, NEK1, NEK10, NEK9, NELL1, NINJ1, NISCH, NKX3-2, NLRP5, NME4, NOG, NPIPB11, NPRL2, NPS, NR2F6, NRF1, NRIP3, NT5E, NTF4, NTRK2, NUDCD1, NUDCD2, NUDT13, NUDT16, NUF2, NUP107, NUP155, NUP160, NUP210L, NYNRIN, OCEL1, ODAD1, OGA, OGDH, OGFOD2, OIT3, OLAH, OMA1, OPN5, OR1A2, OR2V2, OR3A1, OR3A2, OR4D10, OR51F1, OR52A1, OR52N1, OR5M1, OR5M10, OR5M11, OR5M3, OR5M9, OR6K2, OR6K3, OR6K6, OR7G1, OR7G3, ORC1, ORC5, OSBP2, OSR1, OTOA, OTOGL, OTOP1, OVCH1, P3H3, P4HA1, P4HTM, PACC1, PACSIN1, PANX2, PARN, PARVG, PAWR, PAX4, PAX7, PBX4, PCGF5, PCNX3, PDCD4, PDE1B, PDGFRA, PDHX, PELP1, PEX39, PEX6, PGD, PHC3, PHF21B, PIGC, PIK3C2G, PIK3C3, PIK3IP1, PIK3R1, PILRB, PITPNM2, PITX2, PLA2G3, PLA2G6, PLAA, PLAC8L1, PLCB4, PLCG1, PLEKHB1, PLEKHF1, PLEKHG4, PLEKHM2, PLEKHO1, PLPP7, PLRG1, PLXNA4, PMP2, PMS2, PNN, POC1A, POLR1D, POLR1G, PPFIA4, PPP1R13L, PPP1R1A, PPP2R2C, PPP2R5A, PPP3CB, PRDM9, PREB, PRKAR2A, PRKCQ, PRKG2, PROC, PROM1, PRORP, PROSER3, PRPF38A, PRPF40B, PRR18, PRR30, PSENEN, PSMA6, PSMB6, PSTPIP1, PTAFR, PTCD3, PTCH1, PTCRA, PTDSS1, PTGFR, PTH1R, PTK2B, PTMA, PTPN23, PTPN4, PTPRF, PTPRG, PURA, PXT1, PYCR3, QRFPR, RAB13, RAB20, RAB27B, RAB36, RAB39A, RABIF, RAI1, RASGRF2, RASGRP3, RASSF1, RASSF6, RBBP4, RBBP6, RBKS, RBM11, RBM27, RBM34, RC3H1, RCAN2, REDIC1, REEP5, REG1A, REXO1, RFXANK, RGS11, RGS16, RGS21, RGS5, RHBG, RHO, RHOBTB1, RHOF, RILPL1, RIMKLA, RIPOR1, RIPPLY3, RNF113B, RNF185, RNF32, RNF44, RPL37A, RPL7L1, RPS21, RPS27, RPUSD1, RRAGD, RRP12, RSL1D1, RSL24D1, RSPH14, RSPO1, RTN1, RTN4RL1, RYBP, SACK1F, SAMD12, SARDH, SCAP, SCGB1C1, SCN11A, SCN2B, SCN4B, SDF2, SDHAF3, SDK1, SEC11C, SEC13, SEC23A, SELPLG, SEMA3B, SERPINC1, SETD1B, SETD2, SGCA, SGIP1, SH3GL1, SH3GLB1, SH3RF2, SHANK1, SHD, SHF, SHISA3, SHOC2, SHPRH, SIPA1, SIRPB1, SIRPD, SKIDA1, SLAMF8, SLC10A1, SLC10A2, SLC12A3, SLC16A4, SLC1A2, SLC22A11, SLC25A13, SLC25A20, SLC25A34, SLC2A2, SLC2A3, SLC35E2B, SLC35E3, SLC35F4, SLC38A3, SLC39A1, SLC39A13, SLC40A1, SLC43A3, SLC52A1, SLC66A3, SLC7A13, SLC7A7, SLC9A5, SMAD9, SMARCA4, SMARCAL1, SMIM12, SMIM13, SMIM14, SMIM43, SNCG, SND1, SNIP1, SNRNP48, SNRPD1, SOSTDC1, SOX5, SP110, SPAG16, SPATS2, SPDYE3, SPEN, SPI1, SPIDR, SPINK7, SPINK9, SPP2, SPPL2A, SPRR1A, SPRR1B, SPRR2A, SPRR2B, SPRR2D, SPRR3, SRC, SREBF1, SRSF3, SRSF5, SSBP3, SSNA1, SSR1, SSUH2, ST14, ST3GAL1, ST3GAL3, ST6GALNAC3, ST8SIA4, STAM, STARD4, STARD6, STK38, STRA6, SULT1C2, SULT4A1, SV2B, SYCN, SYK, SYNC, SYNE1, SYNGR4, SYTL1, SYTL2, TACSTD2, TAF11, TAFA5, TATDN2, TBC1D12, TBC1D7, TBCE, TBPL2, TBX21, TCERG1, TCF12, TCF23, TDRD5, TEX55, TFCP2, TFF1, TFF2, TGM4, THAP8, THUMPD2, TICAM2, TIGAR, TIGD5, TIGD6, TIMELESS, TIMM9, TIPARP, TKTL2, TM4SF5, TM9SF1, TMA16, TMBIM6, TMC6, TMED10, TMED2, TMED4, TMED7, TMED7-TICAM2, TMEM115, TMEM126A, TMEM126B, TMEM132E, TMEM143, TMEM165, TMEM210, TMEM222, TMEM239, TMEM254, TMEM52, TMEM65, TMEM82, TMEM88, TMIGD2, TMPRSS2, TMSB10, TNFAIP2, TNFAIP8, TNNC1, TNNT1, TNP1, TNRC6C, TOM1L2, TOMM20, TOP1, TPK1, TPM3, TPO, TPPP3, TRAM1L1, TRAPPC6B, TRIL, TRIM21, TRIM35, TRIM7, TROAP, TRUB1, TSLIG1, TSLIG3A, TSNAX, TSPAN11, TSPAN3, TSSK4, TTC21A, TTLL1, TUSC2, TUT4, TWF1, U2AF1L4, UBA7, UBAP2L, UBE2D2, UBE3D, UCKL1, UCN3, UNCX, UPF3A, UPK1A, UPP1, UROS, USE1, USP54, VAPA, VDAC1, VMO1, VPREB1, VPS45, WAPL, WDR36, WDR4, WDR6, WDR62, WDR77, WDSUB1, WWTR1, YPEL4, YWHAE, ZBED8, ZBTB32, ZBTB35, ZBTB37, ZBTB44, ZBTB46, ZBTB8B, ZC2HC1C, ZC3H8, ZC3HAV1, ZDHHC1, ZFP36L1, ZFYVE9, ZHX2, ZHX3, ZMYND10, ZNF114, ZNF280D, ZNF302, ZNF326, ZNF404, ZNF419, ZNF443, ZNF45, ZNF507, ZNF512B, ZNF536, ZNF599, ZNF608, ZNF626, ZNF644, ZNF648, ZNF707, ZNF728, ZNF730, ZNF772, ZNF823, ZNF862, ZRANB1

Column: 41398_2019_402_MOESM7_ESM.xlsx-f_RANdig-Table_S9f_Top_gene-based_associations_p_0_05_detected_with_RANdig
Caption: Supplementary Results: most significant gene-based associations
Genes (965): A2M, A2ML1, AADAC, AADACL2, ABCA9, ABCB8, ABHD18, ABHD2, ACAD10, ACBD5, ACKR3, ACOX3, ACP6, ACTC1, ADAM33, ADAMTS19, ADGRB2, ADM, ADPRHL1, ADRA1B, ALX4, ANAPC11, ANAPC7, ANGPTL7, ANKRD26, ANKS1B, ANO4, AP1G2, AP5B1, APAF1, APOBEC3B, APOD, ARHGAP29, ARHGAP35, ARHGDIA, ARHGEF40, ARID3B, ARL15, ARL5C, ARL8A, ARPC3, ASB7, ASS1, ASXL3, ATG2B, ATOH8, ATP10B, ATP2A2, ATP2B1, ATP2B4, ATP5F1A, ATP6V0E2, ATP6V1G2, ATXN7, AUP1, B3GALNT1, BBS7, BCL2L12, BCL2L2, BCL2L2-PABPN1, BCO2, BHLHE41, BIRC2, BIRC5, BLTP3B, BMERB1, BMP5, BOK, BORCS5, BRAP, C10orf95, C11orf87, C1D, C1QTNF5, C1QTNF7, C1orf50, C1orf53, C1orf56, C22orf42, C2orf81, C6orf163, CAAP1, CABLES1, CABP5, CACNB4, CACNG3, CADM2, CADPS2, CASZ1, CBR3, CCDC125, CCDC141, CCDC142, CCDC191, CCL17, CCL27, CCNA2, CCR1, CCR3, CCRL2, CCT3, CD300C, CD300LB, CD302, CD38, CD48, CDC42BPA, CDC42SE1, CDCP1, CDH17, CDHR5, CDK18, CDK7, CDK8, CDKL4, CDKN1C, CDR2, CDX2, CEACAM21, CELA1, CEP19, CEP295NL, CEP78, CEP95, CFD, CHD7, CHD9, CHL1, CHMP2A, CHRNA10, CHST1, CIC, CIMAP1B, CIMIP5, CIT, CLCA4, CLDN19, CLDN3, CLEC12A, CLEC12B, CLEC18A, CLEC2D, CNGB3, CNOT6L, CNST, COL17A1, COL4A1, COL6A1, COX10, COX11, CPNE3, CRELD1, CRYBB1, CRYZL1, CSF1R, CSF2, CST2, CST3, CST5, CST9, CTSB, CTSV, CYBRD1, CYP4F2, DAP, DBN1, DCDC2, DCTN4, DCTPP1, DDHD1, DDX5, DEAF1, DGKD, DGKG, DIDO1, DLX3, DNAH14, DNAJB9, DNAJC25, DNAJC25-GNG10, DOCK2, DOK1, DOP1B, DPY19L3, DQX1, DRD4, DTX1, DUS3L, DUSP16, DUSP19, DYRK1A, DYSF, EAF1, EAF2, EBPL, EDC4, EDEM1, EDNRA, EEF1D, EIF1B, ELMOD2, ELOVL6, EMC3, ENPP3, ENPP6, EPHA7, EPO, EPS8L2, ERG, ERMAP, ERP44, ERV3-1, ESR1, EXOSC10, EXOSC9, EZH1, F5, FAM184B, FAM216A, FAM91A1, FANCD2, FANCD2OS, FANCI, FASTKD2, FBLN5, FBXO10, FBXO45, FBXW10, FCER2, FCHO2, FCSK, FGD2, FGFR2, FHIP1A, FHIP2A, FLT3, FMN2, FNDC8, FOXA1, FOXG1, FOXH1, FOXJ1, FOXK2, FRMD5, FRS3, FSHR, FZD1, FZD7, G3BP2, G6PC3, GABPB2, GALM, GALNT11, GALNT6, GALP, GAREM2, GART, GAS2L3, GAS7, GASK1B, GATB, GCGR, GCNT4, GDNF, GDPD3, GEM, GFER, GFI1, GFI1B, GFRA4, GGTLC1, GID8, GJA1, GJB7, GKN2, GLB1L2, GLMP, GLT8D2, GMNC, GNG10, GNLY, GNPNAT1, GNRHR, GOLGA5, GOT2, GP2, GPAM, GPHB5, GPN3, GPR132, GPR151, GPSM2, GRB7, GRHL2, GRIA1, GRIN2B, GRINA, GRM4, GSKIP, GSTO2, GZMB, GZMH, HADHA, HADHB, HAO2, HAUS1, HDAC10, HERC6, HES6, HEY1, HIF3A, HMGXB3, HOXB13, HOXD1, HOXD3, HPN, HS2ST1, HSD3B1, HSPA4L, HTR3A, HTRA2, HVCN1, HYCC1, HYCC2, IDO1, IER2, IFIT1, IFIT5, IFNGR2, IFT140, IFT20, IFT56, IFT81, IGFL2, IGFL3, IL13, IL18, IL3, IL4, IL4R, INO80B, INSL5, INSM1, INVS, IRAK1BP1, IRF1, IRF2BP2, IRF3, IRF7, IRF8, ITGB2, ITGB3, ITPRID2, ITPRIP, JAKMIP3, JMY, KATNAL1, KCNH7, KDM5B, KGD4, KIF13A, KIF14, KIF1C, KIF3A, KIFC2, KISS1R, KLHL12, KLHL30, KLRG1, KRT13, KRT31, KRT32, KRT33A, KRT33B, KRT34, KRT35, KRT36, KRT37, KRT38, KRT80, KRTAP16-1, KRTAP17-1, KRTAP29-1, KRTAP9-2, KRTAP9-3, KRTAP9-4, KRTAP9-6, KRTAP9-7, KRTAP9-8, KRTAP9-9, LAMTOR2, LAMTOR5, LARP1B, LBR, LBX2, LCE4A, LCE6A, LDHD, LEPR, LEPROT, LGI1, LHX9, LIG3, LIN9, LKAAEAR1, LOXL3, LPO, LPXN, LRP2, LRRC19, LRRC42, LRRC8C, LRRFIP1, LSM12, LTA, LUM, LYPLAL1, LYSMD1, LZTR1, M1AP, MAFK, MAGOHB, MAP3K3, MAP6D1, MAPK11, MAPK12, MAPK3, MAPKAPK5, MARVELD2, MASTL, MATN4, MCAM, MCEMP1, MCOLN2, MCRIP1, MDH1B, MDN1, MED16, MED20, MED28, MED7, MEGF8, MFF, MFRP, MFSD8, MGAT4D, MICAL2, MILR1, MIXL1, MLLT11, MMP16, MOGS, MRPL1, MRPL53, MSMB, MT1HL1, MTOR, MUC20, MUC4, MVB12B, MYH13, MYO16, MYO1B, MYOG, MYOZ2, MYSM1, MZF1, N4BP2L1, N4BP2L2, NACC1, NAV2, NBEAL2, NCALD, NDRG2, NDST1, NDUFB3, NEB, NEGR1, NELL1, NET1, NEU3, NEUROG1, NFATC4, NFKBIL1, NFYC, NGDN, NIF3L1, NKX6-1, NLRC5, NLRP1, NLRP13, NLRP8, NOB1, NOP56, NOXO1, NPAS3, NPB, NPBWR2, NPFF, NPHS1, NPVF, NQO1, NR2C2AP, NRN1L, NT5DC2, NTAN1, NTF3, NTRK2, NUDT4, NUDT5, NUTF2, NYNRIN, OLA1, OPRL1, OPRM1, OR10A2, OR10A4, OR11H4, OR1A1, OR1A2, OR2A4, OR2AG1, OR2D2, OR2T1, OR2T6, OR2V1, OR4D1, OR51A2, OR51A4, OR51I1, OR51M1, OR51Q1, OR52M1, OR5AC2, OR5B21, OR6A2, OR7D2, ORC2, OSBPL6, P2RY2, P3H1, P4HA2, PABPN1, PACSIN1, PAFAH1B3, PANK1, PAPOLB, PARN, PARP1, PARP10, PAX3, PBLD, PCBP1, PCBP3, PCDH18, PCDH20, PCDHA10, PCDHA11, PCDHA12, PCDHA13, PCDHA2, PCDHA3, PCDHA4, PCDHA5, PCDHA6, PCDHA7, PCDHA8, PCDHA9, PCDHAC1, PCDHGA11, PCDHGB7, PCDHGC3, PCDHGC4, PCDHGC5, PCGF1, PCSK1, PCSK9, PCYT2, PDCD5, PDE7B, PDGFD, PDK2, PDLIM4, PDXDC1, PEX11G, PGC, PGM3, PGM5, PHIP, PHRF1, PHYHIPL, PI4KB, PIGX, PIK3R6, PIP5K1A, PITPNC1, PLA2G4A, PLA2G4E, PLAA, PLEC, PLEKHB2, PLK4, PLSCR2, PLXNB2, PNPLA8, POC5, POLDIP2, POLG, POLG2, POLR1D, POLR1E, POLR3B, POLR3E, POMT1, POR, POTEF, PPIH, PPIL3, PPP1CC, PPP1R16A, PPP1R2, PPP2R5E, PPTC7, PRAC1, PRAC2, PRDM8, PRKAA1, PRKAR1A, PRMT2, PROK1, PROK2, PRPF19, PRPH2, PRPSAP1, PRPSAP2, PRR20A, PRR20D, PRR22, PRRC2B, PRRT3, PRRX2, PRSS12, PSKH1, PSMC6, PSMD12, PSMD4, PSMD6, PSMD7, PSPC1, PSTPIP2, PTGER4, PTP4A2, PTTG1IP, QRSL1, QSOX1, QTRT2, R3HDM4, RAB8A, RAD17, RAD51D, RAD9B, RADIL, RAE1, RALB, RALBP1, RAMP2, RAP1GDS1, RAPGEF2, RASGRF2, RBM20, RBM22, RBM38, RBM44, RBPJL, RELA, RFFL, RGSL1, RHBDF2, RLBP1, RNASE8, RNASEH1, RNF135, RNF151, RNF187, RNF225, RNF26, RPL37, RPS5, RPS6KA1, RRAS, RRM1, RSPO4, RTKN, RUNX2, RUVBL2, RWDD2A, S100A7, S100Z, SACK1D, SAMD14, SAMD7, SAMSN1, SAMTOR, SARDH, SARM1, SBK2, SCAF1, SCNM1, SCP2, SCT, SEBOX, SEC61A2, SEC62, SELENOT, SEMA4F, SEMA6C, SENP2, SERPINB10, SERPINB2, SERPINE2, SETD2, SFTPB, SH3D19, SH3GLB1, SHANK3, SHOC1, SIK3, SIRT4, SIRT7, SLAMF1, SLC12A8, SLC15A3, SLC16A3, SLC16A4, SLC20A1, SLC22A10, SLC22A25, SLC25A2, SLC25A31, SLC25A45, SLC26A2, SLC2A2, SLC38A1, SLC38A4, SLC38A7, SLC45A4, SLC4A10, SLC4A5, SLC66A3, SLC8A2, SLCO2A1, SLCO5A1, SLK, SMAD5, SMARCB1, SMIM8, SMURF2, SNAPC3, SOS1, SP3, SP7, SPAG9, SPATC1, SPATS1, SPC24, SPCS2, SPINT1, SPMAP2L, SPMIP2, SPMIP3, SPO11, SRM, SRRM3, SSX2IP, ST14, ST6GALNAC5, STAB1, STAM2, STARD13, STAT3, STAU1, STK32B, STON2, STX10, STYK1, STYX, SUMO3, SVBP, SYK, SYN3, SYNCRIP, SYNPO2, TAAR5, TAAR6, TACO1, TAF1B, TAF9, TARBP2, TARS1, TBC1D9, TBL3, TBR1, TBX1, TCEANC2, TCERG1, TCTN1, TDG, TENT2, TEX12, THAP11, THAP5, THOC7, THRSP, THSD7A, THUMPD3, TICAM1, TIGD5, TIGD6, TIMP2, TIMP3, TIPE2, TIPRL, TLDC2, TLL1, TLL2, TLX2, TM4SF20, TM4SF5, TM9SF3, TMC2, TMCO4, TMEM109, TMEM120A, TMEM120B, TMEM132A, TMEM132B, TMEM168, TMEM181, TMEM184A, TMEM209, TMEM215, TMEM235, TMEM244, TMEM250, TMEM253, TMEM59, TMEM63C, TMEM65, TMEM79, TMEM80, TMEM87A, TMEM97, TMOD4, TMT1A, TNF, TNFAIP1, TNFAIP8L2-SCNM1, TNKS, TOM1L1, TOMM7, TPTE2, TRAPPC5, TRH, TRIM11, TRIM17, TRIM28, TRPC3, TSACC, TSC1, TSLIG3B, TTC27, TTC31, TTC33, TTC6, TUBGCP3, TVP23B, TXK, TYMP, U2AF2, UBA6, UBE2G2, UBE2W, UBIAD1, UBL7, UBR2, UCK1, UCP1, UGCG, ULBP3, UPF2, UQCC5, URAD, USO1, USP24, USP8, UST, VHLL, VIT, VMA12, VPS13B, VPS29, VPS37D, VPS53, VPS72, VSIR, VSNL1, VSTM2B, VTN, WBP1, WDR54, WDR59, WDR87, WFDC12, WFDC5, WSCD2, WWP2, WWTR1, XRRA1, YBX1, YEATS2, YME1L1, YPEL3, YTHDF1, ZDHHC20, ZFHX2, ZFHX4, ZFP30, ZFP37, ZNF117, ZNF136, ZNF20, ZNF219, ZNF260, ZNF292, ZNF320, ZNF345, ZNF347, ZNF444, ZNF484, ZNF540, ZNF557, ZNF568, ZNF571, ZNF573, ZNF585A, ZNF585B, ZNF607, ZNF625, ZNF677, ZNF687, ZNF710, ZNF721, ZNF727, ZNF747, ZNF750, ZNF764, ZNF80, ZNF829, ZNF837, ZNF862, ZNF883, ZNFX1, ZNRF1, ZP1, ZRANB2
